Paper: PMC7698476
Source: Rummagene, which extracts columns of genes from supplementary tables. Genes are given as human symbols even where the study used another organism, and not in the table's order.

Column: nutrients-12-03534.nxml--Genetic_Model
Caption: Each SNP had a significant association with ARC risk with a p < 0.00001 (**Table 2**)  The characteristics of the ten genetic variants of genes related to crystallin protein production, degradation, and aggregation in age-related cataract risk used for the generalized multifactor dimensionality reduction analysisULK4GPX3ICA1BAIAP2L1PTNSPTAN1NEURL1CRYABACCN1SSTR2
Genes (7): GPX3 BAIAP2L1 PTN SPTAN1 CRYAB NEURL1 ICA1
